Paper: PMC10616308
Source: Rummagene, which extracts columns of genes from supplementary tables. Genes are given as human symbols even where the study used another organism, and not in the table's order.

Column: DataSheet_1.docx-2-Specificity
Caption: were produced using the calcium phosphate method as described before (22) and explained in **Supplementary Methods**  Click here for additional data file
Genes (10): CD8A, MME, FAS, CCR7, CD34, PTPRC, CD7, CD19, CD69, TNFRSF9
